Paper: PMC3261714
Source: Rummagene, which extracts columns of genes from supplementary tables. Genes are given as human symbols even where the study used another organism, and not in the table's order.

Column: msb201181-s6.xls-Sheet2-Gene_Names
Caption: Supplementary Table S5
Genes (33): ACOT7, AFG3L2, ATP5F1B, C9orf78, CBR3, CCT2, CHAMP1, CHMP6, COPS5, CYB5R4, DDX20, ECHS1, EIF3E, ERLIN2, FASN, FEN1, HSPA4, IQGAP1, MRPL50, MRPS23, MRPS28, PPIB, PRDX6, PSMC3, SFN, SLIRP, SSRP1, THOC1, TPR, UQCRC1, VCP, VIM, WTAP
